Paper: PMC10315633
Gene lists read by software from the paper's tables and supplementary files (Rummagene). Names were converted to human gene symbols, whatever the organism studied; row order is not kept.

Column: Table1.XLSX-Drug-Gene; Table1.XLSX-Drug-Disease-Drug
Caption: Click here for additional data file
Genes (143): NME2 F2 GATB USP19 RPA3 TRPM7 EEF1A1 CETN2 REXO2 METAP1D PRPS1 SNU13 HDAC3 LNX2 RAB7A H3C13 SEPSECS CAPN2 DTD2 ARHGAP5 ACTA1 ME2 NPL FUT8 UNG ACHE OBP2A ZNF347 ACKR1 DRAP1 LDHC PPARA ACR UPF3B PMP2 EDC3 TK1 ANXA5 OAZ1 AOC2 OAZ3 ETFB HDAC2 MAGEA4 WARS2 XPOT PRIM1 MPO YARS2 GLYCTK ACADL ALAD CCL24 RPA1 SDHA SYNCRIP RUNX1T1 CKM XRN2 SRP54 CITED2 DHRS1 GMPR OXSM EEF1B2 MT-CYB PTPRJ ECH1 HUS1 HPGDS GOT1 TPK1 KLK1 NUCB1 REPS1 S100A12 TSEN54 FLOT2 CD1B SNX27 RIGI ERBB2 CYB5R3 TP73 TNNC2 TRIP10 GPI CALML3 GAN ME1 NCOA2 SIN3B TRIM5 TCEA3 FERD3L CSDE1 HDAC6 PCP4 UBL5 BLVRA POLD4 TJP1 FGA HMGB2 HNRNPR IARS2 HDAC1 TAF13 USH1C CYCS LIG1 S100A11 TOX H3-7 REPS2 RHO FOLH1 MEF2A DAB1 SOD2 ACADS ACBD7 RFK ARHGAP11A CD38 TUBB1 ACOX1 AK6 ARHGEF12 MYNN MMP2 SNF8 SRP19 UPRT TIMM9 ALDOA AHCY VRK2 CYB5A GSR CDT1 DPYS MRI1

Column: Table1.XLSX-Disease-DrugBank_68
Caption: Click here for additional data file
Genes (34): SLCO1A2 CYP2C9 SLC22A11 ABCB11 CYP1A2 SLCO1B1 ABCB1 ITGAL UGT1A3 CYP2D6 SLC15A1 CYP3A5 HDAC2 CYP2C19 UGT1A1 SLCO2B1 PON3 CYP2B6 SLC22A6 SLC22A7 SLCO1B3 UGT1A9 ABCC2 CYP3A4 UGT2B17 SLC16A1 UGT2B7 UGT2B4 SLC22A8 CYP1A1 CYP2C8 HMGCR PPARA ABCG2

Column: Table1.XLSX-Disease-DisGENet_1576
Caption: Click here for additional data file
Genes (1431): HPCAL1 NPR3 ADIPOR2 SELENBP1 APLN FOXO1 MBD2 IRF3 SERPINE2 ARPP21 CXCR1 TIMP4 CXCL9 PHOX2B TADA2A POU5F1 TOMM5 ECE1 ABCB1 EIF3M ASCC1 IGFBP4 QKI NAGLU CDH2 DMBT1 LHFPL3 MEPE C16orf82 KCNQ1 CKMT2 SH2B3 SLC30A3 AGTR1 F3 CTNNA3 DPEP3 KIF9 TBL1Y ESM1 SLC2A3 ARG1 PPARD ADAM33 FOLH1 CYP4F2 HBG2 SLCO6A1 KCNJ8 LRP1 ADAMTS4 KNG1 AGTR2 ID2 RBL2 EBF1 HSPB3 AHR BMP4 CES2 NAT2 TNFSF10 KRT8 LIPC ACE APOC4 CNR1 DUOX2 FRZB GET1 CMA1 NAF1 FTO ICAM1 MMP23B IL4 NOD1 CORT FHIT HSPA14 SUB1 AGXT2 ZSCAN31 KLF4 FN1 THBS4 TRIB3 POLK ADAMTS1 APLNR SLC30A8 KCNK5 LMBR1 C5AR2 IRF2BP2 BRAP MIB1 CCHCR1 TLR3 ABCG2 NUP98 SUMO1 IL2 AGO2 PRORP FGFR4 SREBF1 APC MYH6 KLF5 CRISPLD1 F2R SENP1 FGF2 CMTM5 ETS1 DBP DAND5 GRK5 IL10 FABP2 SLC6A4 MCFD2 METRNL SCAP SMUG1 MYB STK11 CAPN10 AK3 FBXW7 GNB3 HFE CTRB1 RNLS SEMA5B ERFE BCL2 HABP2 LRRC3B PIGF ADRA2A GPX3 LMNA PPIA MTHFR HSD11B1 NDUFAB1 DDAH2 MMP12 FCGR2A ZGLP1 MAG ERCC2 DUS2 MPHOSPH6 TMEM94 GATA5 ZFHX3 ELMO1 BSND IL22 CERS1 TRAF3 FILIP1L PTPN11 BMAL1 JAZF1 SMAD1 ADAM11 APPL1 UCP1 LPA CSF1 EDN1 ZC3HC1 MICOS10-NBL1 CELSR2 CHI3L1 NEXN ELP1 WDHD1 FCGR1A PTX3 CDKAL1 BAX HAS2 GATA4 TIMP1 PLA2G2A C1QBP NR2F2 KCNJ11 HAND1 GRHL1 GALNT2 SENP2 GLT1D1 PRKCH ACP1 SLCO1B1 AGBL2 FOXP3 AOPEP FGF21 MYD88 APEX1 NR1H3 APOL1 CD44 ZNF484 CYP1A1 SIRT3 SLC17A4 CSRP1 ACTA2 SLC12A9 USP9Y SVEP1 ZIC3 PEAR1 CASP1 MRAS SCN7A IL5 CYP2B6 HDAC9 IRF8 FIGN ZBTB21 MTR GAD1 CAPG IL15RA PITX2 TLR8 SCAND3 SRC TNFRSF11A ADH1C MORF4L1 CNBP AGT NKX2-6 ARSA GREM1 NODAL RAPSN COL6A1 RFX1 RAPGEF5 IL18BP PON1 GCLC GATA6 GMCL2 BMPR2 POTEF MAP3K8 AMH ESR1 ADRB3 ENTREP1 ATP4B NES ALDH2 LDB2 POC1A MMP13 C1QTNF3 FRMD5 PLCG1 INTS4 PRKAA1 BMPR1A GOLGA6A NECTIN1 CR1L CTSB CXCL5 POLR1H HECTD4 UGT1A1 HIF1A ZNF217 ADRB1 ADAM10 TBX18 ENPP1 ASXL1 AQP5 SOD3 PSMD4 NPFFR2 IGFBP3 CXCL12 ACTB IRF6 PCLAF CYP3A4 FCGR2C CST3 CD40 ITGB3 F2 PADI1 CYP2C19 ADIPOQ PIK3CG SOCS3 VEGFC GPT LPL VKORC1 TBX3 MRTFA PALLD STIM1 COL3A1 PRDM10 CYP1B1 CYP7A1 VLDLR NUTF2 KIDINS220 CHRNB4 MAP3K7CL ALOX15B DEFA1B DARS1 STARD7 HPSE2 P4HB ABCB6 DAAM1 SLC7A13 RPA1 RXRA BRINP3 EIF2B5 HMGB2 ATXN2 SRRM4 GALNT3 UMOD SLC26A4 CCL19 SLC17A3 PPBP SERPINE1 TFAP2B HMGB1 ALB ATM IGFBP7 MARK2 THADA YOD1 SFTPD DNAJC5B APOD SOD2 HSPA1B CYBB ZNF627 ZFPM2 GABBR1 LEFTY1 IL33R SOX7 BEST1 B4GALT1 ABRAXAS2 SERPINA1 CX3CR1 TNFRSF11B ANXA1 ITPK1 CAD SCARB1 DPP4 MACO1 TSPAN8 CYP1A2 FLAD1 CHDH TYMS S100A8 SMAD3 AGER JCAD MT2A FBN1 PPARA NCAM1 MADD GFAP ANXA2 NTRK2 TLR7 OLR1 NAMPT PCDHA9 MYZAP PDSS1 ACAD10 CITED2 OPRM1 CYP2J2 CAMK2N1 LAMP2 CCR2 ACACA CRLF2 HLA-DRB1 DICER1 GC F7 NBAS F2RL3 IFNA1 NR3C2 BTN2A1 CX3CL1 BTD ALOX5 PDIA2 TNNT1 IL17RA TRPS1 EGF ARL15 OXCT1 GLP2R CD59 NTN1 ZNF208 COL4A1 CCL17 RAF1 ABCG5 NOX4 SRSF2 EFNA5 HOXA1 PON3 PKD1 SUGP1 PSG1 ADARB1 EZH2 JPH3 SELE TNFRSF4 TRAFD1 CYP2E1 PARP2 LRP6 RPSA IL15 INS PDGFD TRAF6 TNFRSF6B MEF2C FCGR3A HAP1 PLTP TOMM40 RASGRF2 NLRP3 HAVCR1 OPA1 PROM1 HMGA1 TERF1 KIF6 ITPR3 GCG CCL5 CRELD1 USF1 S100A9 CSF2 ERCC5 NTRK3 NR1I2 SERPINA5 TP53BP1 PARL TNFAIP3 ZPR1 COMT CHD1L MEFV APOE ANGPTL8 CYP2D6 IL23A CEL MTARC2 CALCA C1QTNF1 ACACB PTGS2 C1QTNF12 RBM45 BSG LIPG SELP EPHX1 PDE3B KANSL1 ANGPTL2 MIA3 GATA2 STAT5B KLF14 TNFSF14 NFKBIZ CDH13 SHBG PLN DDAH1 IL12B RCBTB1 BCOR ATP5PF TRIM21 PMAIP1 IGF2 BRCA1 GUK1 PKP2 IL6 MAFB CHD2 EHD3 PECAM1 SEMA3D NUCB2 CPA4 SYT1 PLA2G15 PLAGL1 FCAR ACP5 HSPA4 IFNA13 TXNIP DNAH8 APOA5 EHMT1 CRH PIK3CD CDH23 GDF2 DAB2IP AQP6 C1QL3 ITGAM HNRNPA1 SP6 GDF15 NOD2 HCAR2 AIDA SOSTDC1 SAP30L AXIN2 APOB VAMP8 MYL12B ASIP PPARGC1A AMPD1 IL1A EPRS1 MECOM BAZ1B GGT1 PLPP3 OPN4 WNT3 MLXIPL MFN2 GLI1 PIK3CB NIPBL DECR1 CD86 CASQ2 B3GAT1 ANGPT1 IL1RN TGFBR2 TBX5 GCK GH1 CTSS FCN2 FGF19 ACAT1 NXT1 CRP ERLIN1 EPAS1 CALM2 CDKN2B KL OSGEP DGKK GPD1L GART BMS1 FOXM1 LTBP1 IL23R SULT1E1 METRN MMP14 PTH CFTR CACNA1C F11R SH3BGR RYR3 MT-CO1 KDM6A HLA-DRB5 POSTN GGTLC3 KIF22 FLOT2 FADS1 ABL1 GP6 EGFR SLC19A1 NLRC5 CLU ADAM17 NEUROD1 DPEP2 KALRN NFKBIA CARMIL1 PMPCA SCN5A SCAI DNMT1 BGLAP IRX4 CYP21A2 NOS1AP MYL12A MAPK3 NFKB1 NR3C1 MUCL3 APOC3 CMSS1 OFD1 GPX1 IRS1 SLC39A8 TRIO AKR1A1 SMAD2 F11 CD28 BDNF NNMT FAS SORT1 CENPK CCN1 GCKR KIF2B CLEC1B HGF TCN2 CACUL1 A1CF CFDP1 CSK TNFSF13 KDM1A SPP1 PLG GUCY1A1 RFC1 FGF23 GJA5 CTH PSMD9 IL1B PLA2G7 CTF1 LPCAT3 PLA2G5 MLX IFNB1 BTNL2 PLAT ATP2B2 DLEU7 ACHE IL34 TMEM231 HNRNPUL1 PTPN22 CHD4 NLRP12 SELENOS POLR3B IL18R1 VANGL2 FAM114A1 BCAR1 CDKN2A THBS2 LMAN1 SLC22A1 MTHFD1 CFC1 FEN1 MOK MPZL2 CABCOCO1 LIPA GJB2 SLC52A2 PDE4D STX18 ALOX5AP NREP SIRT1 LDLR ADTRP PTPRN2 ISL1 MYLIP SAA1 NBL1 CYP2C9 AKT3 RCAN1 TAB2 PDCD4 ATP2B1 THBD PIK3C2A KDR MT-CO2 PHACTR1 HSPB2 INSR APOC2 IGFBP1 ADH1B YAP1 CXCL10 PAPPA TERT C1QTNF9 BTN2A2 APOA1 MESP1 ADM SLC2A9 BCAP29 F13A1 RNF123 TFPI ALDH1A2 KLHL29 IL27 SELENOP ANGPTL3 MTTP FETUB LTB ADAMTS7 C3 GDF1 PCSK9 IL6R FSD1 HLA-DQB1 IL7 ROS1 AP2A2 ESYT3 TBX20 MKKS GALNT7 INSIG2 HNF4A BTBD8 SRSF1 HAND2 ACE2 GSTK1 SCG2 PTPRA PCSK6 ADD1 OPN1LW PLCD3 TIMD4 IL18 NOTCH1 TGFB1 YWHAZ TNFRSF1A PTGS1 LGALS2 ACTG1 LCN2 SMAD7 HMOX1 SHH FCN3 PPP1R12B DUOX1 LSS MMAB RENBP HSPB1 ZCCHC8 JAG1 GUSB HSPA2 MAS1 TNFRSF1B BCL2A1 GPR162 DEFA1 CD36 TMEM54 LPAR1 PTAFR APOM AMFR TREM1 PON2 ELANE MIF MAP1LC3A LOC102724197 BUD13 LEP NRG4 PCSK1 NANOS3 HP CES1 CYP4A11 VCAM1 DKK3 GP1BA ADA2 OGDH XPO5 NOS3 HMGCR ULK4 HSPA5 TBPL1 CYP2R1 TBX2 FOS BHMT2 MYBPC3 ACVR1 FLT1 FOXP1 SRGN COL11A2 CALCR RTEL1 NFATC1 WNT5A ACAT2 TLR4 NPY SMC3 CAMP GSTM1 GHR ABCG8 TNC ZNF165 NPC1 MMP7 PGF SETD7 CETP FUT3 PLB1 DTNA GLI3 ZNF606 CASR CCL18 HSPG2 WDR12 PNPLA3 CYP17A1 SAP130 ABCC6 HSPA8 XKR6 IL32 SPESP1 CCDC92 SRPX BHMT ADIPOR1 SETD2 BTN3A3 ATP6AP2 CAT NOS1 IL17A ACKR2 SI VWF GHRL DLC1 PIK3CA TAGLN SERPINF1 GOT2 IGF1R HAL RELA SLC12A3 GCLM RIPK4 NDUFS2 SREBF2 CCL22 PFKL P2RY12 ANGPTL4 ZNF831 CD14 ING1 RPH3A GSTA1 MBL2 LCAT VEGFA IL17F TAS2R50 HNF1A SLC22A3 UBC HSPA1A TP53 STS JAK2 CPB2 CNNM2 ABCG1 AICDA SPG7 ARCN1 ERCC1 STN1 SCD KLF2 SERPINA12 FABP3 REN GMCL1 PNN MIA SIRT4 DIAPH3 ETS2 ARHGEF7 SLC2A6 WNT11 ITLN1 SOX9 MTRR ARIH1 TSHZ1 SERPINA9 FLNA F8 CERT1 MT1B AR TM7SF2 ITPR1 XRCC1 PCYT1A SMARCA2 PTPRT MEOX2 GJA4 NOX5 EPO F12 IL17D RARRES2 MSRA THRA CHIT1 ACTC1 GAPDH CD163 PLA2G2D ANKS1A PCDH8 IRS2 CXCR4 IL16 IGF1 GALNT4 CYP2C8 LRP8 FOXO3 SELPLG GPSM3 CALM1 PROC BACH2 ASGR1 FASLG SPAAR CUX2 FBN2 TREML4 NPPB CAV1 RCE1 RERE KLF15 SPARC S100A1 NOS2 MPI S100A12 OTC NADSYN1 IRX1 CHD1 GPER1 GSTT1 ACTN2 SNRNP70 C3AR1 CBS ISYNA1 ADAR EPHX2 RBP4 TFR2 B2M C12orf43 HHEX HAMP PLA2G6 MUSK ADORA3 PALD1 F10 TCF7L2 FSD1L TLR2 CYP27A1 SORBS3 DSCAM GSTM2 MLXIP HHIPL1 WNT16 MAML3 COMP ROPN1L IL37 CLOCK TIMP2 SOD1 GCH1 HPSE SPINK1 P2RY1 SAMD12 FGG MMP3 MRPL28 SMC1A MFGE8 SUV39H1 TCF21 SESN2 CXCR2 ACSS2 PROS1 PARP1 PLA2G1B BECN1 CFH CCL21 ATXN2L BCHE SFTA2 NUCLEOLIN FCGR2B SGCD MVK EARS2 FABP4 CYBA LEPR ANP32B NKX2-5 SKIC2 CCN4 MMRN1 CHRNA3 RLN1 IFNGR2 ST6GALNAC5 NT5E MUC16 ST14 ALOX15 HJV AS3MT SIK3 MMP9 GLCCI1 SYK FGB CREG1 TNNI3 RAD50 TCP1 OR10A4 THPO BMP2 SLC5A2 VASP SCO2 THBS1 CD34 FNDC1 TNFRSF9 QRSL1 CD74 LGALS3 RAC1 LRPAP1 ESR2 ADH1A NFE2L2 SIRT6 OSR1 PCIF1 TBX1 MTHFD1L COL4A2 CCL2 AZGP1 APOA2 MPO GLUL SARNP IL1RAP PLA2G10 NAA25 WDR5 SMG6 PPARG GCA AKT1 GCOM1 PPIC TCF15 GDF10 LYPD4 GRK4 CPS1 LAG3 MTAP KMT2D FLVCR1 PSMA6 ENHO TNFRSF13C POU5F1B HLA-G ST8SIA4 GAS6 CEBPE SFRP4 POU2F3 BMI1 CACNB2 HEY2 NPC1L1 AHSG LOX SCGB1A1 ACCS TRAF5 TRIB1 SOAT2 CYP3A5 FXN EGR3 SERPINB2 HLA-A MYL2 CCR5 MYL7 IGF2BP2 CYP19A1 KIAA0319 CNDP1 EBP GORASP1 TNF ASPM CTNNB1 MYO6 ATG5 DNAAF1 IFNG ANGPT2 APOC1 HOXC9 SRGAP3 GRIK4 UBE2Z PC RETN SOAT1 OSM EBI3 RNF213 ACADS ARSD SLC25A20 ABO TMPRSS13 MGAM CTLA4 PLEKHA7 TRPC3 TAMM41 BMP6 MON2 PRKCE HSPE1 MVP UTS2 SERPINC1 STK32B S100B SLC8A1 HOMEZ CCR7 CXCL8 CAP1 CYP2C18 CXCL16 POR CR1 ADRA2B MC4R TGM2 RTRAF DHCR7 CSF3 NHS PF4V1 FADS2 THOC1 AVP IL33 MMP1 LTA NEU3 TMSB4X MAPK8 STAT5A TET2 CHRDL1 HSPD1 XPR1 CD46 LEFTY2 PROCR HEATR6 ILK VIM LRP2 MEF2A CD93 NPPC WNK1 OR13G1 ACR SIGLEC1 ADRB2 PLAU ARID5B SELL CDK18 ADAMTS13 KLHL3 F9 ALPL DCLRE1C ACKR3 CPE OGG1 COL18A1 ADA CRIP1 DNTT KAT2B DGCR8 TAC1 VPS51 ARL2BP HPGDS APOA4 GLP1R SLC33A1 SOCS1 HDAC1 CD40LG DLL4 GUCA1B NLN TBC1D9 MAP3K11 GSTP1 DNM2 TTC39B LCE1A FABP1 RYR2 DNAH11 PSRC1 TMEM170A PDGFA COX8A CALM3 KIF2C CUBN SLC9A3 NQO1 FCGR3B TES TSLP EGR1 KLLN ASZ1 INSIG1 KIF12 GSR FAAH IFNL3 GABPA MET STAT3 UCP2 PTEN CYP11B2 EXTL3 TPM1 GABRB1 ITGA2 DOCK7 CTSD KCTD10 ITGA2B TTR EDNRA NPPA COMMD3-BMI1 NOTCH2 PTPRC CP CD69 LMOD1 DHFR AP1S2 VDR CA2 IMPACT GPIHBP1 TNFSF4 KDM3A CXCR6 LBP NUP188 TAS2R38 COL1A1 KLK1 F5 DEFA3 CPA3 CASZ1 CD276 SMARCA4 MMP2 ASPA ABCC9 MMP8 SUMO4 RPN1 SOST PLXNA1 NDST4 RNF130 SSB ABCA1 IDO1 MGP RNF41

Column: Table1.XLSX-Disease-TTD_19
Caption: Click here for additional data file
Genes (14): FGF1 HTR1A LCAT FGFR1 NOS2 HTR2B ADRB1 PCSK9 SQLE ADORA2A ABCA1 CFB PDGFRB FGFR3

Column: Table1.XLSX-Drug-Disease-Common
Caption: Click here for additional data file
Genes (70): CD38 BLVRA AHCY CCL24 HDAC1 NME2 CYCS SDHA KLK1 HDAC3 RHO HDAC2 ACTA1 YARS2 HDAC6 HMGB2 GOT1 F2 SOD2 MEF2A DAB1 ERBB2 MMP2 SYNCRIP FERD3L GSR MYNN ACADS TRPM7 RPA1 ACKR1 SIN3B CD1B FOLH1 CKM WARS2 CITED2 MT-CYB EDC3 RUNX1T1 S100A11 TRIM5 NCOA2 TUBB1 TJP1 PMP2 USP19 GMPR RIGI TCEA3 OAZ3 REPS1 OAZ1 ARHGEF12 FGA TOX FUT8 HPGDS S100A12 ANXA5 MPO PTPRJ PRPS1 ACR ACHE ZNF347 SNF8 FLOT2 TNNC2 PPARA

Column: Table1.XLSX-Drug-Disease-Related; Table1.XLSX-Degree-Gene
Caption: Click here for additional data file
Genes (50): SDHA OAZ1 MEF2A AHCY HDAC6 ANXA5 HMGB2 CYCS SOD2 HDAC2 ACHE PTPRJ RIGI ERBB2 GOT1 FOLH1 TNNC2 ACTA1 S100A12 RHO NME2 USP19 TRPM7 CITED2 RUNX1T1 FGA ARHGEF12 GMPR TRIM5 MT-CYB MPO PPARA F2 NCOA2 GSR HDAC1 CKM SIN3B WARS2 SYNCRIP OAZ3 TJP1 S100A11 ZNF347 CD1B MMP2 CD38 HPGDS YARS2 HDAC3

Column: Table1.XLSX-Docking-靶点; fphar-14-1147360.pdf-3-Targets
Caption: Click here for additional data file
Genes (16): MMP2 HDAC2 HDAC6 GSR HDAC1 ANXA5 MPO F2 ACHE CYCS HDAC3 ACTA1 HPGDS SDHA ERBB2 SOD2
